Gene lists read by software from the paper's tables and supplementary files (Rummagene). Names were converted to human gene symbols, whatever the organism studied; row order is not kept.

Genes (5): C3 C4A C5 C6 C7
Column: 41598_2022_Article_9434.nxml--Levels
Caption: The suggested safe zone for appropriate plate positioning in laminoplasty is summarized in Table **6**  Suggested safe zone defined by the distance between inferior pole of lateral mass and caudal edge of mini-plate5 mm screw for caudal screwMinimumC3C4C5C6C7

Paper: PMC8975807
